Paper: PMC3996316
Source: Rummagene, which extracts columns of genes from supplementary tables. Genes are given as human symbols even where the study used another organism, and not in the table's order.

Column: BMRI2014-365867.pdf-2-Gene
Genes (33): LAMB1, GPC3, COL16A1, LAMA4, KRT8, LAMA1, TGFBI, LUM, GPC4, COL4A1, MGP, FLRT2, LAMA2, SDC2, COL17A1, LOX, EPYC, FN1, ITGB8, COL12A1, SPARC, HAPLN1, COL21A1, DCN, KERA, FBN1, LAMB3, COL1A2, COL11A1, EFEMP1, COL15A1, COL18A1, GPC6
